Paper: PMC7161353 (part 4 of 4)
Gene lists read by software from the paper's tables and supplementary files (Rummagene). Names were converted to human gene symbols, whatever the organism studied; row order is not kept.

Column: supp_073353.119_Supplemental_Tab_S8.xlsx-BRCA_HRGs_correlation_to_MBNL2-gene_name; supp_073353.119_Supplemental_Tab_S8.xlsx-LUAD_HRGs_correlation_to_MBNL2-gene_name
Caption: Supplemental Material
Genes (479): ABCA1, ACTG1, ADAM20, ADAM9, ADGRF4, ADM, AGO4, AHNAK, AHNAK2, AK4, AK9, ALDOA, ALDOC, ALOX5, ALPK3, ALS2CL, AMPD3, ANGPTL4, ANKRD37, ANKRD9, ANKS1B, ANKZF1, ANO6, ANO9, APP, ARFGEF3, ARHGAP29, ARHGEF37, ARID5A, ARL4C, ARLN, ATP1B1, B3GNT4, B4GALNT4, BACE2, BCKDK, BFSP1, BHLHE40, BMERB1, BMF, BNIP3, BNIP3L, BRSK1, BRSK2, C1orf116, C2orf15, C8orf58, CA9, CACNB3, CALCOCO1, CAMK1D, CAPN12, CAPN2, CARHSP1, CASKIN1, CAVIN1, CCDC183, CCDC85A, CCL28, CCN5, CCNG2, CD109, CDC42EP3, CDK19, CEBPD, CELF5, CERS1, CFAP96, CHRD, CIART, CLDN3, CLIP2, CLIP4, CNKSR3, COL4A3, COL6A1, COL6A2, COL7A1, COXFA4L3, CP, CREBRF, CSRNP1, CTIF, CTSK, CXCR4, CYP3A5, CYTH3, DAAM1, DAPK2, DAPK3, DARS1, DDIT4, DDR1, DENND3, DENND5A, DEPP1, DHRS13, DHX32, DIXDC1, DMRTA1, DNAH11, DNAJB2, DOCK4, DPCD, DPYSL2, DPYSL4, DRAM1, DSC2, DSP, DST, DUSP1, DUSP10, DUSP5, DYRK1B, EDN2, EEF1A2, EFEMP2, EFNA1, EFNA3, EFNB3, EGFR, EGLN3, EHD2, EMILIN3, ENO1, ENO2, EPAS1, ERO1A, ERRFI1, ESYT2, FAM13A, FAM162A, FAM219A, FAM229A, FANK1, FBLIM1, FBXL8, FBXO2, FBXO32, FBXO44, FHIP1A, FHL2, FLNA, FMNL2, FOSL2, FOXN3, FOXO3, FOXO4, FSTL3, FYN, GABARAPL1, GADD45B, GAL3ST1, GALNT18, GAPDH, GBE1, GCOM1, GFPT2, GJB3, GNRH1, GNS, GPI, GPNMB, GPR146, GPR155, GPR157, GPR160, GPRC5B, GRIN3B, GSN, GYS1, HBP1, HCFC1R1, HECA, HILPDA, HIVEP2, HK1, HK2, HLA-B, HLA-C, HLA-E, HOMER3, HSD11B1L, HSF4, ICAM1, IER3, IGFBP3, IGFBP5, IGFBP6, IL18BP, INHA, INSIG2, INSR, IQCN, ITGA5, ITGB4, ITGB8, ITPR1, JAG2, JPH2, JUN, JUNB, KCTD11, KDM3A, KDM4B, KDM5B, KDM7A, KIF3C, KLF11, KLF6, KLF7, KLHL24, KRT80, L1CAM, LAMB3, LAMC2, LDAF1, LDHA, LNPK, LOX, LOXL2, LPIN3, LPP, LRP1, LRRC3, LRRC75B, LTBP2, MACROD2, MAF, MAFF, MAFK, MALT1, MAP3K8, MAPK8IP3, MAPT, MBNL2, MEF2A, MEX3B, MEX3D, MFNG, MGLL, MIF, MINDY2, MITF, MNMIP1, MPI, MRC2, MT1X, MXD1, MXI1, MYADM, MYH9, MYO7A, N4BP3, NAB2, NATD1, NAV1, NCKIPSD, NDRG1, NDRG4, NEBL, NEK6, NGEF, NIBAN2, NIM1K, NOL3, NPC2, NPEPPS, NREP, NTN4, NUAK1, NUDT13, OBSCN, OGFR, OLFML2A, OPN3, OPTN, OSMR, OTUD1, OXTR, P4HA1, P4HA2, PAG1, PAM, PAQR5, PAQR7, PATJ, PCDH1, PCED1B, PDE5A, PDE8B, PDE9A, PDGFB, PDK1, PDK3, PDLIM2, PFKFB3, PFKFB4, PFKP, PGAM1, PGK1, PGM1, PGM2L1, PHC2, PHF1, PIM1, PKD1L2, PKM, PLEKHA2, PLIN2, PLOD2, PLXNA3, PNCK, PNMA2, PNRC1, POFUT4, PPFIA4, PPP1R13L, PPP1R15A, PPP1R18, PPP1R3B, PPP1R3C, PPP1R3E, PPP1R3G, PPP2R5B, PRELID2, PRPH, PRRG4, PRSS53, PRTN3, PSAP, PTAFR, PTGS1, PTK6, PXDN, PYGL, QSOX1, RAB20, RAB32, RAB6B, RAB9A, RAPGEF4, RASSF1, RASSF7, RBCK1, RBMS2, RELT, RETREG2, RIMKLA, RIOK3, RIPK4, RND3, RNF122, RNF24, RRAGD, S100A4, S100A6, SAMD4A, SAMTOR, SAP30, SCAPER, SCARB1, SCN5A, SDC2, SDK1, SEC14L2, SEMA4B, SEMA5B, SETBP1, SFMBT2, SFXN3, SGPP2, SH3BP2, SHB, SHC2, SIRT2, SLC17A5, SLC25A36, SLC29A4, SLC2A14, SLC38A2, SLC45A3, SLC6A16, SLC6A6, SLC75A1, SLCO4A1, SMAD7, SMYD2, SNORC, SNTA1, SNX25, SPAG4, SPINT1, SPNS2, SPOCK1, SPTB, SRPX, SRRM3, ST6GALNAC6, STBD1, STC1, STC2, STEAP3, SUN1, SYDE1, SYNGR3, TANC2, TBC1D22A, TBC1D25, TBC1D3L, TBC1D9B, TBX6, TCAF2, TCP11L2, TES, TFR2, TGFB1, TGFBI, TIPARP, TLCD3A, TMBIM1, TMEM102, TMEM38A, TMEM45A, TMEM45B, TMEM74B, TMSB10, TNFAIP8, TNFRSF10C, TNFRSF11A, TNIP1, TNNT1, TOP6BL, TPI1, TRAFD1, TRIM29, TRIO, TRPC1, TRPV4, TSC22D2, TSC22D3, TSC22D4, TTC9, TTLL3, UBASH3B, UBC, UCN2, UPK1A, UTRN, VAT1, VEGFA, VKORC1, VLDLR, VTCN1, WDR54, WSB1, YEATS2, YPEL2, YPEL5, ZBTB25, ZFP36L1, ZFP90, ZMAT4, ZNF160, ZNF250, ZNF264, ZNF274, ZNF277, ZNF292, ZNF358, ZNF395, ZNF514, ZNF571, ZNF581, ZNF654, ZNF821, ZNF836, ZSWIM4, ZYX

Column: supp_073353.119_Supplemental_Tab_S9.xlsx-siMBNL2_CE-geneSymbol
Caption: Supplemental Material
Genes (1121): ABCA5, ABCF3, ABHD10, ABI1, ABR, ACAA1, ACBD5, ACIN1, ACOT9, ACP1, ADAM15, ADGRL1, ADPGK, AFF4, AGBL2, AGBL5, AGFG2, AGO3, AGPAT5, AGTPBP1, AHI1, AHNAK, AK2, AKAP10, AKAP13, AKR1A1, AKR1C2, ALDOA, AMBRA1, AMDHD2, AMIGO2, AMZ1, ANAPC15, ANGEL2, ANKEF1, ANKHD1, ANKMY1, ANKRA2, ANKRD10, ANKRD11, ANKRD13C, ANKRD17, ANKS3, ANLN, ANO10, ANP32E, AP1G1, AP4M1, AP5Z1, APAF1, APBB3, APEH, API5, APPL1, APTX, ARAP2, ARFGAP2, ARHGAP10, ARHGAP12, ARHGAP17, ARHGAP19, ARHGAP27, ARHGEF1, ARHGEF10L, ARHGEF3, ARHGEF7, ARID1B, ARID4A, ARL5A, ARMC10, ARMC9, ARMCX2, ARPC4, ARRB1, ASAP1, ATF2, ATG13, ATG16L2, ATG4D, ATL3, ATOSA, ATP13A3, ATP2B4, ATP5F1C, ATP5PO, ATP6V1B1, ATP6V1E2, ATP6V1H, ATR, ATXN1, ATXN2, AUH, AUP1, AURKA, B3GALNT1, B3GALNT2, BAIAP2, BAZ2A, BAZ2B, BBS4, BBX, BCAP29, BCAS1, BCAS3, BCKDK, BCL2L12, BCL9L, BCLAF1, BCLAF3, BCOR, BDH1, BECN1, BICDL1, BIRC6, BLOC1S5, BLOC1S6, BLTP3B, BLZF1, BMPR1A, BMS1, BOLA3, BORA, BPTF, BRCA1, BRCA2, BRD10, BRD7, BRD9, BRIP1, BRIX1, BROX, BRWD3, BTBD10, C5orf34, C6orf52, CAAP1, CACNA1D, CALCOCO1, CAMLG, CAMSAP2, CAPN7, CAPN8, CARD19, CARD8, CASP7, CAST, CASZ1, CCDC112, CCDC125, CCDC14, CCDC150, CCDC174, CCDC32, CCDC34, CCND3, CCNL1, CCNL2, CCNT1, CCNY, CCNYL1, CCP110, CD46, CD47, CD55, CDC123, CDC16, CDC25C, CDC42BPA, CDK20, CDK4, CDK5RAP2, CDK7, CDKAL1, CELF1, CENPE, CENPK, CENPL, CEP135, CEP250, CEP290, CEP350, CEP44, CEP57, CEP57L1, CEP68, CERCAM, CFAP119, CFAP144, CFAP20DC, CFAP251, CHAF1A, CHCHD4, CHD1L, CHD2, CHEK1, CHIC1, CHKA, CHMP2B, CIAO3, CIZ1, CKAP2, CKB, CLASP1, CLASP2, CLCC1, CLCN6, CLK1, CLK2, CLK4, CLMB, CLMN, CLOCK, CMC1, CMC2, CMYA5, CNKSR1, CNOT2, CNOT8, CNPPD1, COL13A1, COX14, CPEB4, CPNE1, CPSF7, CREBZF, CRELD1, CRIM1, CROCC, CRTC1, CRYZ, CSNK1D, CSNK1G1, CSNK1G3, CSPP1, CTC1, CTDP1, CTNND1, CTNND2, CTNS, CUX1, CXorf38, D2HGDH, DAAM1, DAPK2, DAZAP1, DBR1, DCAF6, DCAF8, DCBLD1, DCLRE1B, DCLRE1C, DCPH1, DCUN1D4, DCXR, DDHD1, DDR1, DDX42, DDX43, DDX46, DENND4C, DENND5A, DEPDC1B, DEPDC5, DERA, DGUOK, DLG3, DLGAP5, DMKN, DMTF1, DMTN, DMXL1, DMXL2, DNAJC19, DNAJC8, DNM1, DOCK6, DOP1A, DOT1L, DPAGT1, DPH5, DPH7, DPM1, DPY19L1, DPYSL4, DRAM1, DRC4, DTNBP1, DTWD1, DUS4L, DZANK1, EAPP, EBPL, ECD, ECT2, EDEM1, EDRF1, EED, EEF1AKMT1, EEF1D, EEIG1, EGLN1, EIF4A2, EIF4B, ELMO3, ELMOD3, ELP2, EMSY, ENC1, ENDOV, ENPP1, ENPP5, ENSA, ENTPD6, EP400, EPB41L1, EPHA10, EPN1, ERAL1, ERBB2, ERCC1, ERCC6L, ERI1, ERVK3-1, ESF1, ESYT2, EVL, EXD2, EXOC1, EXOC2, EXOC7, EXOSC10, EXOSC8, EZH1, FAHD2B, FAM111A, FAM13A, FAM13B, FAM193A, FAM193B, FAM20C, FAM234B, FAM53B, FBRS, FBXO16, FBXO3, FBXO4, FGD4, FHIT, FIBP, FIP1L1, FKBP14, FKTN, FLII, FLOT1, FN1, FNBP1, FOXN3, FRRS1, FRYL, FSAF1, FUZ, FYRD1, G2E3, GAK, GALE, GALNT6, GAPVD1, GATAD2A, GCC2, GCLM, GEMIN2, GEN1, GGA3, GGACT, GGCT, GIT1, GLRA3, GMFB, GNPAT, GNPTAB, GOLGA2, GOLGA4, GOLT1B, GON4L, GPATCH11, GPBP1, GPC2, GPCPD1, GPR107, GPR19, GRIPAP1, GSN, GSTM4, GTF2A2, GTF2H1, GTF3C2, GTPBP10, GTPBP8, GZF1, HACE1, HARS1, HCFC1R1, HDAC1, HDAC10, HDAC11, HELZ, HEMK1, HEXD, HIVEP1, HLTF, HMCN1, HMGCL, HMGCS1, HMGN1, HMGN5, HMGXB4, HNMT, HNRNPD, HNRNPM, HOOK2, HP1BP3, HPS1, HPS4, HPS5, HROB, HSDL2, HYKK, IARS1, ICE2, IDI1, IFT25, IGSF9, IKBKB, IMMP1L, INCENP, INF2, INIP, INO80E, INPP4A, INSIG1, INTS11, INTS3, INTS6, INTS8, IQSEC2, IRF1, ITGA3, ITGB1, ITPRID2, JKAMP, JMY, KANSL2, KDM5A, KDM5B, KGD4, KIAA0753, KIAA1191, KIF11, KIF14, KIF15, KIF18A, KIF20B, KIF23, KIF3A, KIFC3, KLF8, KLHDC4, KLHL13, KMT2A, KMT2E, KMT5B, KRR1, KTN1, LARS1, LDAH, LGALS8, LHPP, LIN54, LIN7B, LLGL2, LMAN2L, LRRC27, LRRC40, LRRC42, LSR, LTB4R2, LTBP1, LTBP4, MACC1, MACIR, MACROD1, MACROD2, MACROH2A1, MADD, MAEA, MAP2K4, MAP2K7, MAP3K3, MAP4K3, MAP7D3, MAPK8IP3, MAPK9, MAPKAPK5, MAPT, MARCHF7, MARCHF8, MARK2, MASTL, MATR3, MBD6, MBIP, MBNL1, MBTD1, MCCC1, MCM3, MCM8, MCM9, MDM2, MECP2, MED15, MED27, MED31, MEIS2, MEMO1, METTL17, METTL26, METTL5, MFF, MFSD8, MICALL2, MICU2, MIMS1, MINDY1, MINDY3, MIOS, MISP, MKS1, MLH1, MLH3, MLLT3, MOK, MORF4L2, MOSPD1, MPHOSPH9, MPPE1, MRPL2, MRPL55, MRPS18C, MSI2, MSL1, MTDH, MTERF1, MTF2, MTMR11, MTMR14, MTMR3, MTUS1, MUTYH, MYB, MYO15A, MYO15B, MYO18A, MYO5C, MYO6, MYO9A, MYSM1, N4BP1, N4BP2L2, NAA35, NAF1, NAGK, NARS2, NASP, NAV2, NBEAL2, NBPF15, NCAPH, NCBP1, NCOA2, NECTIN4, NEDD4, NEMP1, NEU3, NEURL4, NFAT5, NFKBID, NIPBL, NOAZFP, NOL8, NPHP3, NPLOC4, NPNT, NPRL3, NQO1, NRCAM, NRIP1, NSMF, NT5C2, NT5DC3, NUBP2, NUCB2, NUDT5, NUDT9, NUMA1, NUMB, NUP107, NUP133, NUP153, NUP155, NUP35, NUP54, NUP62, NUP98, NUTF2, OBSCN, OFD1, OGA, ORC5, ORMDL1, OS9, OTUD6B, OXR1, OXSR1, PAAF1, PABPC1L, PACSIN2, PAIP1, PAK4, PAN3, PANK4, PAPOLA, PAPOLG, PARD3, PARP8, PATJ, PCCA, PCM1, PCMTD2, PCNX1, PCP4, PDCD10, PDCD4, PDE6B, PDE8A, PDK1, PDLIM5, PDS5A, PDS5B, PEAK1, PER3, PEX3, PFKFB4, PFKL, PFKM, PGPEP1, PGS1, PHF1, PHF11, PHF21A, PHKA2, PHYKPL, PI4KB, PICALM, PIGN, PIGO, PIGQ, PIK3C2A, PIKFYVE, PITRM1, PKIB, PKP4, PLAGL1, PLCB4, PLCD3, PLCG1, PLCH2, PLEKHA6, PLEKHA8, PLEKHG4, PLEKHH1, PLEKHM1, PLOD2, PLSCR1, PLXNB1, PNISR, PNPLA6, POC1B, POC5, PODXL, POLDIP3, POLG, POLL, POMT1, POT1, PPFIA4, PPFIBP1, PPHLN1, PPIL3, PPM1A, PPP1R12B, PPP2R2A, PPP2R5D, PPP3CB, PPP4R2, PPP4R3B, PPP6C, PPP6R3, PRDM2, PRELID3B, PREPL, PREX1, PRKX, PRMT1, PRMT9, PROM2, PROSER1, PRPF18, PRPF31, PRPSAP2, PRRC2A, PRRC2C, PRSS16, PSMD1, PSME4, PSPC1, PTBP1, PTK2, PTPA, PTPN12, PTPN23, PTPRE, PTPRF, PTS, PUF60, PUM1, PUS7L, PVR, QKI, QSOX1, RAB1A, RAB29, RAB9A, RABEP1, RAC1, RAD51, RAD51C, RALGAPA2, RALGDS, RALGPS1, RALY, RANBP10, RASAL1, RASEF, RB1CC1, RBBP4, RBM10, RBM23, RBM27, RBM39, RBM5, RBM6, RBMXL1, RCL1, RCOR3, RDH13, RECQL5, REPS1, RETREG3, REXO2, RFC1, RFC2, RFX5, RGS12, RGS19, RHBDD2, RHBDF2, RHOT1, RHPN1, RIC1, RIF1, RMDN1, RMP64, RNF10, RNF146, RNF167, RNF185, RNF24, RNFT1, RNGTT, RO60, ROGDI, RPAIN, RPL17, RPP38, RPRD2, RPS6KC1, RPTOR, RRAGB, RRAGD, RRBP1, RRN3, RSRC2, RTN4, RUFY1, SAAL1, SAMD11, SAP30BP, SAT2, SAV1, SBF2, SCAF4, SCAF8, SCAI, SCARB1, SCLT1, SCNN1B, SDCCAG8, SEC16A, SEC22B, SEC31A, SECISBP2L, SELENBP1, SELENOF, SELENOI, SEMA3F, SENP5, SENP6, SERPINH1, SERTAD3, SETD5, SETMAR, SF3A3, SGTB, SHKBP1, SIDT2, SIKE1, SIPA1L1, SKA2, SLAIN2, SLC12A6, SLC12A9, SLC22A17, SLC25A13, SLC25A17, SLC25A30, SLC25A32, SLC25A36, SLC27A1, SLC29A4, SLC30A6, SLC33A1, SLC35A3, SLC35E3, SLC35F6, SLC38A6, SLC39A6, SLC39A9, SLC44A1, SLC44A4, SLC46A1, SLC4A1AP, SLC4A7, SLC66A3, SLC67A2, SLC6A14, SLC6A6, SLC7A2, SLC9A7, SLC9D1, SLCO4A1, SLK, SMAD5, SMARCD3, SMC4, SMG1, SMG7, SMIM29, SMIM7, SNAPIN, SNRNP48, SNU13, SNX10, SNX11, SNX13, SNX14, SORBS3, SP100, SPAG4, SPAG5, SPATA18, SPATA7, SPATS2, SPG21, SPG7, SPIRE1, SPOP, SPPL2A, SPRING1, SPTAN1, SREBF1, SRSF6, ST3GAL1, STOML1, STRADA, STX16, STX3, SUCO, SUPT20H, SYK, SYNE4, SYNGAP1, SYNJ2, SYTL2, SYVN1, TAF1C, TAF6L, TANC2, TARBP2, TARS2, TASP1, TBC1D12, TBC1D23, TBC1D31, TCAF2, TCP11L2, TEAD3, TESMIN, TET2, TEX10, TEX22, TGS1, THOC2, THRB, TIA1, TIPIN, TJP1, TJP2, TKFC, TLE6, TLK2, TM9SF2, TMC6, TMEM116, TMEM117, TMEM126A, TMEM126B, TMEM135, TMEM144, TMEM161B, TMEM165, TMEM259, TMEM260, TMEM263, TMEM51, TMEM67, TMEM87B, TMEM9B, TNNT2, TOMM20, TOP2B, TOP6BL, TOPBP1, TPD52L2, TRA2A, TRAF3, TRAM2, TRAPPC6A, TRAPPC8, TRIM27, TRIM33, TRIP11, TRIP4, TRMT10B, TRMT2B, TRMT61B, TRNAU1AP, TROAP, TRPM7, TRPS1, TRPV3, TSC1, TSFM, TSG101, TSNAX, TSPAN4, TTC31, TTI2, TTLL1, TTLL3, TTLL5, TUBG2, TUBGCP4, TUFT1, TUT7, TXNDC11, TYW5, U2SURP, UACA, UBA3, UBA6, UBE2B, UBE2J2, UBE2Q2, UBE2V1, UBE3A, UBL3, UBR4, UBXN2A, UCHL5, UGP2, UPF3B, UQCC6, USP10, USP15, USP25, USP28, USP32, USP37, USP40, USP54, USP8, UTP4, UTP6, VAPB, VEZF1, VEZT, VIRMA, VKORC1, VKORC1L1, VLDLR, VPS13B, VPS26C, VPS29, VPS39, VPS4B, VPS50, VRK3, WAC, WAPL, WARS1, WASHC3, WASHC4, WDR11, WDR19, WDR45B, WDR54, WDR90, WIPI2, WNK1, WWC1, WWP1, XPA, XPO1, XPO5, XPO7, YAP1, YLPM1, YME1L1, YTHDF3, YY1AP1, ZBTB21, ZBTB40, ZBTB7B, ZC3H11A, ZC3H18, ZC3H7A, ZCCHC8, ZCWPW1, ZDHHC17, ZDHHC20, ZDHHC3, ZFAND1, ZFAND5, ZFTRAF1, ZFYVE16, ZFYVE9, ZMYM3, ZMYND8, ZNF114, ZNF140, ZNF160, ZNF180, ZNF185, ZNF195, ZNF207, ZNF227, ZNF254, ZNF26, ZNF263, ZNF331, ZNF33A, ZNF384, ZNF430, ZNF451, ZNF484, ZNF490, ZNF497, ZNF506, ZNF507, ZNF518A, ZNF519, ZNF550, ZNF565, ZNF600, ZNF621, ZNF630, ZNF638, ZNF680, ZNF692, ZNF707, ZNF780B, ZNF789, ZNF821, ZNF823, ZNF875, ZNF92, ZNHIT3, ZRANB2, ZSCAN20, ZSCAN32, ZZZ3

Column: supp_073353.119_Supplemental_Tab_S9.xlsx-siMBNL2_MXE-geneSymbol
Caption: Supplemental Material
Genes (162): ACAA1, ACTR10, ADGRE2, ALG13, AMBRA1, ANKAR, ANKMY1, ANKRD11, ANKRD13A, ARHGEF3, ARMC8, ASH1L, ATG16L2, ATP5PO, BCAS1, BCAS3, BCL2L13, BLZF1, BPTF, BRD8, BRIP1, CAMSAP2, CAPN10, CAST, CCNJL, CCNL2, CD47, CDC25C, CDK14, CDK20, CDK7, CEP57, CEP70, CHFR, CLMN, CNOT2, COL13A1, CTNND1, DDR1, DDX46, DMKN, DNM1L, DPY30, DUS4L, ECT2, EDEM2, EIF2B4, ELP2, EMID1, FAM53B, FYRD1, GIT2, GOLGA2, GTF2H1, GTPBP10, HDAC10, HELLS, HEXD, HJURP, HSD3B7, IDE, IFT122, IFT25, INPP5E, INTS9, KANSL1L, KATNBL1, KIF23, L3MBTL1, LIN54, LLGL2, LRATD1, LRCH3, MACROH2A1, MCM8, MDM2, MEIS2, METTL5, MFSD8, MINDY2, MKNK1, MMAB, MPHOSPH9, MRNIP, MRPL55, MRPS18C, MTHFSD, MYSM1, N4BP2L2, NCOA2, NCOR2, NEDD4L, NUP214, NUP54, OFD1, OGDH, P4HA1, P4HA2, PARPBP, PATJ, PCBP3, PCNX1, PFKFB4, PFKL, PHF10, PHF3, PIGN, PIKFYVE, PLEKHA8, PPHLN1, PPIL3, PPP3CB, PPP4C, PRPF3, PSRC1, PTK2, PWP1, RAB1A, RAD17, RAD51C, RALGPS1, RARS2, RCOR3, RMP64, SEC23IP, SEC31A, SEMA3F, SETD2, SLC25A30, SLC28A1, SLC33A1, SLC37A1, SNX10, SYTL3, TBCD, TIA1, TIPIN, TLE1, TMEM116, TMEM263, TMEM87A, TPD52L2, TPM2, TRADD, TRIM33, TUBD1, UBXN11, UEVLD, UGP2, USP32, VEZT, VPS13B, VRK2, WDR90, WNK1, YY1AP1, ZBTB21, ZCCHC8, ZMYND8, ZNF160, ZNF207, ZNF518A

Column: supp_073353.119_Supplemental_Tab_S9.xlsx-siMBNL2_A5SS-geneSymbol
Caption: Supplemental Material
Genes (109): ABHD11, ACAA1, ADAM15, ADAR, AKR1C2, ANXA4, ARMC10, ATXN2L, BCR, BLTP1, BUD23, CAPS, CARD14, CATSPERG, CCDC120, CCNDBP1, CCNL1, CEP131, CEP170, CFL2, CHD3, CLK4, CNTROB, CPEB3, CPSF7, CRK, CTNND1, CUL7, CYB5R5, DDX19A, DDX46, DNASE1, DRG2, DVL1, EEF2K, EIF2B5, ELMOD3, EPN3, ETFRF1, EXOC3, FIGNL1, FLOT1, FUZ, GMPR2, HECTD3, IL17RC, IP6K2, IRAK4, IVD, KIF2A, KLC1, MADD, MIB2, MLX, MRPL55, MRPS11, MYB, MYO5C, NBPF3, NEURL4, NPRL2, NUBP2, OCIAD1, OS9, PABPC4, PACRGL, PAN2, PARP6, PFKM, PLEKHG4, PNISR, PNPT1, POMT1, PPIA, PPP4R3A, PRPF31, RAD52, RAP1B, RBBP5, REPS1, RNF146, RREB1, SCARB1, SEC31A, SH3D19, SLC25A19, SMIM29, SMPD1, SREBF1, SYNGR1, SYVN1, TTC31, UBE3B, UBR3, UFD1, UIMC1, VCPKMT, WDR26, WDR31, WDR4, WDR90, WWC1, ZC3H11A, ZMYND8, ZNF160, ZNF302, ZNF664, ZNF821, ZSCAN26

Column: supp_073353.119_Supplemental_Tab_S9.xlsx-siMBNL2_A3SS-geneSymbol
Caption: Supplemental Material
Genes (107): ABCF3, ACIN1, ADHFE1, ANKRD11, ANKS6, AP4E1, ARID1A, ARMCX2, ARMH1, ASB8, ATG16L2, ATG9A, BAHD1, BANP, BMAL1, CAMSAP2, CCDC93, CD58, CDK18, CENATAC, CENPA, CEP70, CHD3, CNTROB, CTNNB1, CWF19L1, DCXR, DDX11, DDX19A, DENND4A, DMTN, DNAAF3, DNAJC17, DNAJC25, DNASE1, DNPEP, EFNA4, ELF2, FANK1, FHIT, FMR1, GCC2, GHDC, HDAC10, HECTD1, ILK, INO80E, INTS11, KRIT1, MAN2C1, METTL15, MPHOSPH9, NAGK, NCOA7, NSD2, NUDT5, NVL, ORMDL3, OSBP2, PFKL, PHF23, PHLDB3, PLPPR2, PLSCR1, PLXNB1, PNPLA6, PRPF3, PRPF31, PUM1, RAP1GDS1, RBM33, RBM42, RHEBL1, RHOT2, RNF181, RNF216, RYK, SCYL3, SELENBP1, SETD5, SHC2, SLC2A11, SLC8B1, SMTN, SNRPB, SPOPL, STK36, STRN4, TEDC1, TMEM91, TNK2, TOE1, TP53I13, TRMU, TTC39A, UNC45A, VEZT, VPS35L, WDR45, WDR54, YY1AP1, ZBTB44, ZDHHC16, ZDHHC6, ZFP90, ZNF250, ZNF544

Column: supp_073353.119_Supplemental_Tab_S9.xlsx-siMBNL2_RI-geneSymbol
Caption: Supplemental Material
Genes (120): ABCF3, ACAA1, ACAD8, ACADVL, ADD1, AKR1C1, ANKRD13B, ANXA4, ARFGAP1, ATP5F1D, ATXN2L, BCAM, BCKDK, CCDC159, CCDC88B, CCNK, CD46, CDK18, CDK5RAP3, CHD6, CNOT3, CNTROB, CRACR2B, CSK, DBNL, DDX11, DDX46, DFFB, DGKA, DPH1, DUSP28, E4F1, EDC4, EIF4A1, EMD, ENO2, EPS8L2, ESPL1, EXOC3, FANCI, FBXO9, FMO4, GRINA, GRK2, GTPBP4, HDAC6, HMG20B, ILK, INTS6L, JMJD7-PLA2G4B, KAZN, LDLRAP1, MAMDC4, MAT2A, METTL17, MFN1, MIB2, MRRF, MTG1, MUS81, MYO9B, NARF, NDUFS2, NEIL1, NELFCD, NONO, OGFOD2, PFKL, PHC1, PICK1, PIP5KL1, POLD1, POMT1, PPFIA4, PPME1, PPP1R16A, PRP4K, PSMD2, PTCD3, RAB26, RBM5, RBM6, RHOT2, RIOK1, RNF123, RPAIN, RPS15, SAFB, SCYL1, SEC14L1, SEC14L2, SETD5, SFI1, SGSM3, SH3BP2, SHFL, SIDT2, SLC25A3, SLC27A1, SMTN, SNRPE, SRSF5, SSH3, STX4, SYTL1, TCF25, TDG, TECR, TMEM191B, TMX2, TPCN1, TPM1, TROAP, UNC45A, VPS13D, WDR6, WDR83, WDR90, YWHAB, ZFYVE19

Column: supp_073353.119_Supplemental_Tab_S9.xlsx-both_CE-geneSymbol
Caption: Supplemental Material
Genes (266): ABCA5, ABI1, ACBD5, ADGRL1, AGBL2, AGFG2, AGPAT5, AGTPBP1, AKR1A1, AMBRA1, AMIGO2, ANKRD10, ANKRD11, APAF1, ARFGAP2, ARHGAP17, ARHGEF10L, ATF2, ATP5F1C, AUP1, BAZ2A, BAZ2B, BBS4, BBX, BCAS1, BORA, BRD9, CALCOCO1, CAPN7, CARD19, CAST, CCP110, CD46, CD47, CDC123, CDC16, CDC25C, CDK5RAP2, CDK7, CENPL, CEP290, CEP350, CFAP144, CFAP20DC, CHEK1, CHKA, CIZ1, CLASP1, CLCN6, CMC2, CNPPD1, CPSF7, CROCC, CRYZ, DAPK2, DBR1, DCAF8, DCLRE1C, DDHD1, DDR1, DENND4C, DMXL1, DNAJC19, DOCK6, DPM1, DPYSL4, DRAM1, DUS4L, EDEM1, ELP2, ERBB2, ESYT2, EVL, EXOC1, EXOC7, EXOSC8, EZH1, FAM13B, FBRS, FIBP, FLOT1, GAPVD1, GATAD2A, GEMIN2, GOLGA2, GOLGA4, GOLT1B, GPBP1, GPCPD1, GTPBP8, HCFC1R1, HDAC11, HELZ, HEMK1, HMCN1, HMGCL, HMGXB4, HNRNPM, HP1BP3, HPS1, IFT25, INF2, INTS11, KIF23, KLHDC4, KMT5B, KTN1, LRRC27, LRRC42, LSR, LTBP4, MAP4K3, MAPK9, MARCHF7, MBD6, MBNL1, MBTD1, MCM9, MECP2, MEMO1, METTL5, MICALL2, MINDY1, MLLT3, MORF4L2, MPHOSPH9, MRPL55, MRPS18C, MSI2, MTF2, MTMR14, MYO15B, MYO5C, MYO9A, NBEAL2, NEDD4, NFAT5, NOL8, NRCAM, NRIP1, NSMF, NUCB2, NUMB, NUP35, OFD1, OXR1, OXSR1, PACSIN2, PAPOLA, PAPOLG, PARD3, PCCA, PCNX1, PDK1, PFKFB4, PFKL, PHF1, PI4KB, PIGN, PLCB4, PLCG1, PLEKHA6, PLEKHA8, PLEKHM1, PLOD2, PNISR, POC1B, PPIL3, PPP1R12B, PPP2R5D, PPP3CB, PPP4R3B, PREPL, PRKX, PROM2, PROSER1, PSME4, PTK2, PTPRF, PUF60, PUS7L, RAB1A, RAB29, RALGAPA2, RASEF, RBM5, RDH13, REPS1, RHPN1, RMDN1, RPAIN, RPL17, RPRD2, RRBP1, SCARB1, SCNN1B, SEC31A, SELENBP1, SENP5, SHKBP1, SIDT2, SLC22A17, SLC25A13, SLC29A4, SLC35A3, SLC44A1, SLC4A7, SLC7A2, SLC9A7, SLC9D1, SLCO4A1, SMG1, SNAPIN, SNX13, SPATA7, SPG7, SREBF1, SRSF6, ST3GAL1, SUCO, SYK, SYNE4, SYTL2, TANC2, TBC1D23, TCP11L2, TET2, TEX22, TGS1, TMEM260, TMEM263, TMEM51, TOMM20, TPD52L2, TRA2A, TRIM27, TRIM33, TRMT10B, TRMT2B, TRNAU1AP, TSNAX, TTC31, U2SURP, UPF3B, USP28, USP32, USP40, USP8, VPS26C, WAC, WASHC4, WDR19, WIPI2, WNK1, XPA, XPO1, YLPM1, ZC3H18, ZDHHC20, ZFYVE16, ZNF140, ZNF195, ZNF263, ZNF550, ZNF780B, ZNF821

Column: supp_073353.119_Supplemental_Tab_S9.xlsx-both_MXE-geneSymbol
Caption: Supplemental Material
Genes (25): ACAA1, ANKMY1, BCAS1, CAST, CDK7, CNOT2, DMKN, KATNBL1, KIF23, LIN54, METTL5, MINDY2, MTHFSD, MYSM1, OFD1, OGDH, PFKFB4, RAD17, RALGPS1, RCOR3, SEC31A, SETD2, TPD52L2, USP32, ZMYND8

Column: supp_073353.119_Supplemental_Tab_S9.xlsx-both_A5SS-geneSymbol
Caption: Supplemental Material
Genes (22): ADAR, AKR1C2, BCR, BLTP1, CEP170, CFL2, CPSF7, CRK, FLOT1, GMPR2, IVD, MYO5C, NBPF3, PABPC4, PARP6, PNISR, POMT1, SH3D19, UBR3, WDR4, ZC3H11A, ZMYND8

Column: supp_073353.119_Supplemental_Tab_S9.xlsx-both_A3SS-geneSymbol
Caption: Supplemental Material
Genes (15): ATG16L2, CAMSAP2, CNTROB, DDX19A, ELF2, FMR1, NCOA7, NSD2, RNF181, RYK, SELENBP1, SNRPB, TTC39A, UNC45A, ZNF544

Column: supp_073353.119_Supplemental_Tab_S9.xlsx-both_RI-geneSymbol
Caption: Supplemental Material
Genes (19): BCKDK, CDK5RAP3, GTPBP4, HDAC6, MRRF, NDUFS2, OGFOD2, PICK1, PPME1, PPP1R16A, RBM5, SGSM3, SLC27A1, SMTN, SRSF5, SYTL1, TCF25, TDG, WDR90
